Paper: PMC12652958
Source: Rummagene, which extracts columns of genes from supplementary tables. Genes are given as human symbols even where the study used another organism, and not in the table's order.

Column: genes-16-01253.nxml-Table_3-Gene
Genes (12): AKT1, EIF4EBP1, MLST8, MTOR, PIK3CA, PTEN, RICTOR, RPS6, RPS6KB1, RPTOR, TSC1, TSC2

Column: genes-16-01253.nxml-Table_5-Gene_Symbol
Genes (10): AKT1S1, AKT2, EIF4E, GNB1, MAP2K1, MAPKAP1, PAX6, PIK3CA, SOS1, TSC2
